Source: Rummagene, which extracts columns of genes from supplementary tables. Genes are given as human symbols even where the study used another organism, and not in the table's order.

Genes (18): ATP1A1, ATP1A4, CD109, COG8, DSC1, DSC2, EFEMP1, EGFR, ENGASE, FLNC, FN1, GANAB, LMAN1, NID1, NUP188, OVGP1, PCSK5, TNFRSF14
Column: 12885_2022_9884_MOESM2_ESM.xlsx-Sheet1-Unnamed_1
Caption: GANAB gene at the top of the unfavourable prognostic genes in UCs (Supplementary Table S**1**)  Additional file 2: Supplementary Table S1. Survival analysis of the glycoproteinscorrelated with prognosis of the UCs in TCGA data

Genes (130): ADAMTS13, AFF1, APLP1, APOH, ATP1A1, ATP1A4, AZGP1, B3GALNT1, B3GALT2, B3GAT2, B3GNT3, BCAM, BTN2A2, CD109, CD160, CD247, CD36, CD3D, CD3G, CD99, CDH2, CDH23, CEACAM1, CGB5, CGB8, CHST15, CLEC12A, COG8, COMP, DSC1, DSC2, DSC3, DSG1, DSG3, EFEMP1, EGFR, EMILIN1, ENGASE, ENPP1, FBN1, FBXO6, FLNA, FLNC, FN1, FUCA1, FUT8, GALNT4, GANAB, GLG1, GPA33, GPHB5, HPX, ICAM5, IGF1, KEL, KIR2DL4, KIR3DL1, KLKB1, KRT8, L1CAM, LACRT, LAMA4, LAMC1, LAMP2, LMAN1, MAGEE1, MAN1A2, MAN1B1, MARCHF4, MCAM, MEPE, MFAP5, MFGE8, MGAT4C, MUC2, MUC4, MUC7, NID1, NUP188, NUP210, OGA, OLFML2B, ORM2, OSGEPL1, OVGP1, PCSK5, PGA4, PRB1, PRB3, PRH1, PRH2, PRND, PROZ, PSCA, PTX3, PVR, RAET1L, RBP3, RGMA, RHBG, RHCG, RNASET2, SCN3B, SEPTIN5, SGCB, SGCD, SIRPG, SLIT2, SOST, ST3GAL6, ST6GALNAC3, ST8SIA6, STC1, STC2, STT3B, SV2A, SV2B, TECR, THBS1, THBS3, THBS4, THY1, TM4SF5, TMEM59L, TNFRSF14, TSPAN7, TSPAN8, UGGT1, VWF, XG
Column: 12885_2022_9884_MOESM3_ESM.xlsx-Sheet1-Supplementary_Table_S2_Full_results_of_the_Univariate_analysis_of_glycogenes_correlated_with_UC_prognosis_in_TCGA_BLCA_cohort
Caption: top of the unfavourable prognostic genes in UCs (Supplementary Table S1 and Supplementary Table S**2**)  Additional file 3: Supplementary Table S2. Full results of the Univariate analysis ofglycogenes correlated with UC prognosis in TCGA/BLCA cohort

Paper: PMC9316353
